Paper: PMC3438340
Gene lists read by software from the paper's tables and supplementary files (Rummagene). Names were converted to human gene symbols, whatever the organism studied; row order is not kept.

Column: v1.xml-Table_1-Unnamed_6
Genes (12): KCNMA1, CRIM1, USP12, RAPGEF5, IFIT2, OAS1, SLC2A5, GRAMD1B, CCR6, CYP2R1, PSTPIP2, KYNU

Column: v1.xml-Table_2-gene
Genes (5): KCNMA1, OAS1, IFIT2, CRIM1, GRAMD1B
